Paper: PMC6857430
Gene lists read by software from the paper's tables and supplementary files (Rummagene). Names were converted to human gene symbols, whatever the organism studied; row order is not kept.

Column: main.nxml--Gene
Caption: Appendix. Gene targets, centered around the homologous recombination DNA repair pathway, are detailed in **Supplementary Table S3**  Frequency of patients with detrimental mutations in genes sequenced on Integrated DNA Technologies gene capture high throughput sequencing panelABCB1ARID1AATMATRBRCA1BRCA2CTNNB1FANCCKRASMSH2NF1PIK3CAPRKDCPTENRB1SLX4TP53Genes with no detected mutations:ATRX, BAP1, BARD1, BCL2L1, BLM, BRAF, BRIP1, C11orf65, CCNE1, CDK12, CHD4, CHEK1, CHEK2, EGFR, EMSY, ERBB2, ERCC4, EZH2, FANCA, FANCB, FANCD2, FANCE, FANCF, FANCG, FANCI, FANCL, FANCM, GNAS, KIT, MAD2L2, MDM2, MLH1, MRE11, MSH6, MUS81, MUTYH, NBN, NDUFB2, NF2, NRAS, PALB2, PARP1, PARP2, PAXIP1, PDGFRA, PER3, PMS2, PPP2R1A, PPP2R2A, RAD50, RAD51, RAD51B, RAD51C, RAD54L, RNASEH2A, RNASEH2B, RNASEH2C, RPA1, RUNDC3B, SHFM1, SLC25A40, SLFN11, TOE1, TP53BP1, UBE2T, VRK2
Genes (17): ATR, ABCB1, BRCA2, RB1, MSH2, KRAS, NF1, FANCC, ARID1A, PIK3CA, BRCA1, CTNNB1, PRKDC, PTEN, SLX4, TP53, ATM
